Paper: PMC12734145
Gene lists read by software from the paper's tables and supplementary files (Rummagene). Names were converted to human gene symbols, whatever the organism studied; row order is not kept.

Column: jcm-14-08749.nxml-Table_1-Affected_Gene
Genes (12): ALDH4A1, ASNS, FAH, GCDH, GLUL, HGD, HPD, PAH, PRODH, SLC6A19, SLC7A7, TAT
